Source: Rummagene, which extracts columns of genes from supplementary tables. Genes are given as human symbols even where the study used another organism, and not in the table's order.

Genes (8): PGK1, B2M, SDHA, GAPDH, PPP1CA, TBP, EEF1G, HMBS
Column: 1743-422X-4-130.nxml--HIV-1BaL; 1743-422X-4-130.nxml--Overall
Caption: use as normalisers in QPCR we subjected the data to analysis using the GeNorm tool[1**3**]  Reliability of references genes for each viral – cell pair-PP1AGAPDHSDHATBPEEF1GB2MPGK1HMBSBACT18sRNA

Genes (7): PGK1, HMBS, TBP, SDHA, PPP1CA, GAPDH, B2M
Column: 1743-422X-4-130.nxml--HIV-1NL4_3_1; 1743-422X-4-130.nxml--HIV-1RFW; 1743-422X-4-130.nxml--HSV-1NC1; 1743-422X-4-130.nxml--VZVSchenke_1
Caption: use as normalisers in QPCR we subjected the data to analysis using the GeNorm tool[1**3**]  Reliability of references genes for each viral – cell pair-PP1AGAPDHSDHATBPEEF1GB2MPGK1HMBSBACT18sRNA

Genes (6): EEF1G, TBP, PPIA, GAPDH, SDHA, HMBS
Column: 1743-422X-4-130.nxml--HSV-1NC1_1
Caption: use as normalisers in QPCR we subjected the data to analysis using the GeNorm tool[1**3**]  Reliability of references genes for each viral – cell pair-PP1AGAPDHSDHATBPEEF1GB2MPGK1HMBSBACT18sRNA

Genes (6): B2M, EEF1G, TBP, SDHA, PGK1, HMBS
Column: 1743-422X-4-130.nxml--VZVSchenke
Caption: use as normalisers in QPCR we subjected the data to analysis using the GeNorm tool[1**3**]  Reliability of references genes for each viral – cell pair-PP1AGAPDHSDHATBPEEF1GB2MPGK1HMBSBACT18sRNA

Genes (6): PGK1, PPP1CA, TBP, GAPDH, SDHA, HMBS
Column: 1743-422X-4-130.nxml--CMVToledo
Caption: use as normalisers in QPCR we subjected the data to analysis using the GeNorm tool[1**3**]  Reliability of references genes for each viral – cell pair-PP1AGAPDHSDHATBPEEF1GB2MPGK1HMBSBACT18sRNA

Paper: PMC2216015
